Paper: PMC5474462
Gene lists read by software from the paper's tables and supplementary files (Rummagene). Names were converted to human gene symbols, whatever the organism studied; row order is not kept.

Column: fmicb-08-01128.nxml--Target
Caption: Table **1**  Primers used in real-time quantitative RT-PCR assayGAPDHTLR3TLR4TLR7RIG-IMDA5IL-2IL-6IL-8IFN-αIFN-γD3VP1
Genes (8): GAPDH, IFIH1, IL2, IL6, RIGI, TLR3, TLR4, TLR7
